Gene lists read by software from the paper's tables and supplementary files (Rummagene). Names were converted to human gene symbols, whatever the organism studied; row order is not kept.

Genes (1236): FGD6 RABGGTA PGAP4 TENM3 CTTN NEFM KCNE4 ALS2CL DUSP5 GJC2 MXD4 CLSTN1 ASB1 PTK2 AGTR1 IFI16 CNGB1 IL23A HECTD4 SRXN1 HRH1 LAD1 APPL2 CLTB DSE PTGS1 SDCCAG8 ERCC1 PRDM4 GANC RANBP9 GJB3 ATP8A2 UBE2Z KLC1 UPK1B FLRT2 MMP1 SKI ATP6V1D INO80C PLD5 ECI2 FABP5 CSDC2 PPM1M PTPRE CLCA2 STXBP1 HIVEP1 CDC42BPB MKNK1 CXCR1 GK TWIST2 AP2M1 GSTO1 PHETA1 IGFN1 GCLC ZBTB43 MOB3C MAP3K7CL RAB38 ETHE1 TPD52L2 GPR68 TRIP4 PTHLH BMAL2 INAVA GAB3 NFKB2 TUBB6 CXCL8 TGFB1 MLLT11 USP35 IL22RA1 SVEP1 EHD2 WNT7A CPA2 NFASC SLC37A2 N4BP2 SLC48A1 ZEB2 PKP2 MYO7A DUOX1 BLCAP SLC9A9 CCDC88B DEPDC7 CYP26B1 MTF1 BMP2 PLCH2 CAPN1 ITGA2 COL7A1 B3GNT2 TRIM8 MALT1 NCDN MARK1 CAPNS2 HIVEP2 PCSK7 KIZ RAC2 ARPC1A ODC1 IGSF9 TTC7B FTL HSPA6 DCUN1D3 OAS2 ANKLE2 MTSS1 XDH TJAP1 SDR16C5 CNN2 MAP4K4 PRRT4 PPM1F PLEKHN1 TRIM29 GNAL GDPD2 UFD1 HSF1 MAPK6 GLDC DOCK4 ASB2 LAMA3 KRT17 CCDC180 DMBT1 RNF19B KPRP TXN RFX2 IL36G TNNT1 PCDHGC5 SLC22A5 SLC16A2 TCEAL7 ETV4 SNRK ZNF185 ITGB4 CES1 BAK1 GPATCH2L SEC16A FAT1 HTR7 MRGPRX3 CARD18 FNDC4 MAPKBP1 PRDX5 SLC22A13 CDH13 NGFR TFPI2 LRRC8A MAP3K9 CHRM4 COL5A3 SMIM29 TAGLN3 CDYL2 TMPRSS11F MAB21L3 EFL1 SELENOS MAPRE3 PITPNM1 TUBAL3 MAP1LC3B SIM2 ZNF329 AJUBA PALLD KATNAL1 KLHL21 ZC3H12A RUNDC3B SGPP1 GLT8D2 TNFRSF1A RREB1 ADIRF IMPA2 PITPNC1 SCAF1 KIFC3 PAPPA2 TENM4 IFNE CSNK1D AQP3 CLMP BCL7C USP32 PTGES GTF2IRD1 HSD11B1 PPP1R14A HOMER3 AMPD3 SLC38A5 TNFRSF10D ZNF699 NYAP1 SQOR DGKA TNFRSF11B IFFO2 RRAD CD274 SIRT2 BACH1 GBF1 TTBK2 EFR3B GNA15 LTBP4 MFAP5 STAR CLMB LGR6 COL27A1 CCM2 SLC22A15 CAP1 TRIB1 SEMA3F KLC3 PLXNA2 TNFRSF10A FOXK1 LARP6 SLC35F3 ZNF710 COL4A6 CD22 RNH1 PKIA RIN2 GSDME SH2D2A SDCBP2 PHLDB3 PLCD3 LPXN TIMP1 NIPAL4 PITX1 MTHFD2L TNFSF15 PDLIM7 SPRR2D TMEM132B APOBEC3G DNAJB5 PTX3 MMRN2 RGS2 AEBP1 MINK1 ITGB5 SEC14L2 CSRNP1 PSCA ATP10D DRAP1 HADHB FAM177A1 MAGED2 GCNT4 IL1A RAPGEF3 PYGO1 TSPO SOCS3 SLAMF7 ADGRD2 NFKBIA SPRY4 TTN FRMD6 COL1A1 MRTFA IL33 TGM1 LRP1 RGS12 SRGAP1 IRF6 PLCB3 LCE1C SERPING1 UBAC1 HGS ABI3BP PLIN3 MSRB3 GRB14 FLNA MN1 TTLL11 PKP3 LUZP1 CGB7 SLAMF9 GRK3 SMAD7 NUAK2 S1PR1 TBC1D2 TMEM154 VPS13B NDUFA1 DMWD ANKDD1B AP2A1 MUC2 AOX1 PLCXD2 GNRHR IL24 LPAR1 SIK3 ZNF274 DLK2 ZBED2 EVI5 PLEKHG5 TPST2 PANX2 TENM2 FGFR3 EXOC7 CA12 DVL1 ARTN AMOTL1 ANKS6 PTPN21 DMXL2 IL20RB PTGS2 GJB5 KRT76 EPHA2 IL11 CNIH3 EPN1 UBA1 FLYWCH1 POU2F2 SAA1 CYB5R1 RFX8 RAB7A IRAK2 BCAR1 SOCS1 ANTXR2 SLC20A2 AGAP3 CCDC8 DLX5 AP2A2 ZFP36 JARID2 MYO5A CPNE8 MMP19 LNX2 SIK1 TBC1D25 CXCL3 FHL2 MAST4 ANXA7 C7orf57 LRRC8C AHSG LAMC2 ABTB3 BDKRB2 DLC1 MYO1B EPAS1 PEAR1 KIF21A ITSN1 DOK4 CSPG4 GBP6 TNXB TNK2 FLRT3 SLC10A6 PEX14 CCDC120 ELOVL3 ACTRT3 CORO2B CXCL2 CFAP58 DPP9 S1PR3 IL36RN ALOX15B TMEM164 IGFBP6 TREM1 SPATA31H1 CSGALNACT2 TSKU ITGA5 SRGAP3 KRTDAP JUNB CDR2L CCDC71L NDEL1 S100A7 KIRREL1 SLC12A4 SHC1 SACK1A GPR75 MOB3A KCTD4 ACTG2 FBXO39 TNRC18 AHNAK MFNG MSRA CAVIN1 CES2 BICD2 SLC25A12 SERPINB2 GM2A LPAR3 NPAS2 ABCC10 PRNP USH1G NIBAN2 BTBD7 TSPAN14 MYL5 PKNOX1 IL13RA2 BCAR3 CCND2 STX1A SPTAN1 SH3RF2 FRMD4A ERC1 DOCK6 PPP1R13L FERMT1 PDPN TNFAIP1 NAALADL1 MMP3 HYAL1 IGHMBP2 TINF2 NPY4R GNAO1 TRAF3IP2 VSIR DLL1 BTBD10 ANGPTL4 ADAMTS12 RHOC PDGFA ST3GAL5 EVC2 GDI1 FBN2 CDIP1 GOLGA7B EPN2 LDLR RHOD GPC1 PIGG ZNF565 SPRR1B KIF26B FLT1 LRRK2 ZYX TGFA HYCC1 GPX2 LENG1 ELOB HAS3 BMERB1 C1orf74 SIRPB2 DEXI KRT75 KIAA1217 OPCML C1S GPR153 SIPA1L1 ZFHX3 STX4 KCTD10 GGACT TANC2 TPRG1 EDNRA OVCH1 TRIM35 PHLDA2 DCBLD2 NECTIN1 ISM1 ENTPD3 KCND3 SP100 COL3A1 NANS RBM24 PLXNB1 NSG1 C1R TLL2 SLC6A15 KIF7 BLVRB PTPRM SHISAL1 IRAG1 HERPUD2 SPHK1 PIM1 SAMD4B TRAPPC12 SERPINB5 VEGFC KIAA0040 RPS6KA4 WDR47 TSPAN4 GPX3 KLF13 ANKRD45 IL1B PHYHIP LIMA1 PRSS3 ZFYVE21 BAG3 ESRRA ZNF219 SERTAD1 MRC2 MICALL1 PCDH12 GSTP1 WIZ FUNDC2 SLC31A2 ATP6V1E1 FKBP1C STAM TET3 FGF5 SP110 ELF4 TNFRSF25 EOMES MAFG LYPD5 TP63 TUBB2A ARHGAP1 ZC3H12C TPBG OASL NRP2 MED15 PLXNA1 TPPP3 TUBA4A GADD45A SERPINB8 BCL2A1 EXT1 G0S2 ABCG2 KRT14 SAMD8 AP1S1 SPAG9 PIK3CD PRKCQ CRLF1 NXN TMC7 FEZ1 CDCP1 CHGB NUMB CFAP20DC EHD3 S100A12 FBXO46 ATP2A2 COL17A1 CEP170B PCYT1A SMTN FRMD4B DNAJB4 TBC1D14 CDSN EVC SNAI2 RAPGEF4 IL31RA AKR1C1 ADRB2 ASCC2 ADAMTS2 WIPI2 RIC8A ENPP2 ARHGAP25 MRGPRX4 LAPTM5 FOXE1 UPP1 ATF3 GPR157 PHLDB2 BAIAP2L1 PMAIP1 VPS13D MSANTD3 GOLGA3 PLB1 GNB5 SERPINE1 DRC11 PTPN1 EDEM1 IL1R2 ELMO3 TMCC3 KIAA0930 PTPN3 COL16A1 PKP1 ANXA10 CEP170 GPR39 C12orf56 HELZ2 RHOBTB2 ATOSB CSMD3 SLC7A5 DOCK11 PROCR DCTD MARK3 EXOC6B CREG2 HMOX1 TICAM1 OPTN HTRA3 LAMA5 NRBP1 C3orf62 SPRR2E TIPARP SERPINF1 GNA12 FER SLC4A8 PLS3 MAP7D1 LTBP1 MBD1 WNT9A TAGLN2 BDNF EPG5 ABCC3 ALDH3A1 PHC2 SPRED3 GDNF ARL4D AAK1 FBXL18 CBLC ERICH1 SAMSN1 NSFL1C CSNK1E TBX3 MPP3 FBXW8 PGLYRP3 EBF3 ANXA2 EIF1 PRDM8 PPP2R5B ADAM8 GCKR PCNX2 MGAT4B RNASE7 GREM1 DENND2C RAPGEF1 OTUB1 PDCD1LG2 CAMSAP2 BRI3 TPST1 PDZD11 LAMA2 TNS4 GPNMB NOSIP CD248 KCNMA1 ACOT9 FOLR3 MPZL2 PNLIPRP3 CALML3 BRD2 HMGA2 SHB CUX1 TMEM39A DEDD2 SELPLG CEBPA VOPP1 SCN9A FOXL1 ADTRP ITPRIP PLEC PPBP FSIP2 DIP2A ZPLD1 UCKL1 AVEN ELK3 SPRR2A ITGA6 HYI GALNT12 ALOXE3 YKT6 ATP8B2 ARHGEF11 INKA1 THBS2 C19orf33 PLAU RAPSN STARD5 TRNP1 IRAK3 EIF6 KRT34 ITGA3 ANKRD29 SH2D5 CRTC1 SNTB2 RNF43 MSN THBD POLR2L SACK1H TOLLIP PLAUR CCN6 GALNT2 CDH11 PTGER4 MACF1 ARAP1 LIMK2 ST3GAL3 ARPC2 HOXC5 FOXL2 PLEKHM1 ANKRD18B CADM3 PGF PXN COL1A2 MARK4 CDHR3 ETS2 COL6A3 FMNL2 ECM1 CAB39 AQP9 HAS2 CSRP2 JOSD2 STEAP1B ENDOU BASP1 CNFN PTPRS SBNO2 WDR37 RRAS DTX2 LONRF3 EREG MAP3K6 ADH5 PODNL1 EMILIN1 COL8A2 CD44 KRT6A MICAL2 OTUD5 HTRA1 STAT4 CBX4 HYAL3 TIPE3 IL1RN ARHGEF10 ARHGEF4 STXBP5 CDH3 ST3GAL2 KCNJ15 JUP IGFBP2 TREM2 ST8SIA2 PDGFRB CTHRC1 GLTP SLC39A6 LYST COL12A1 FBN1 NACAD RXRA ZDHHC7 TRIM39 ABL1 SLC3A2 SLC22A3 SEC13 TLN1 PLEKHG3 PLEKHM2 ENTPD7 OVOL1 CCDC152 S100A2 TXNDC17 DST PARVA FLNB ADAMTS4 WNK4 SNCA DYRK3 SPEN LDLRAP1 WDR44 IFFO1 S100A9 BCL9L PTAFR COPZ2 SLC22A23 CSF2 DUSP1 CAPRIN2 SCN4B DEF6 VDR RAB11FIP5 MT2A TMEM40 NPR2 ZFYVE9 ADAP2 ACSS1 FHL1 ELL CD1D CEACAM5 OSTM1 NXF1 PPP1R15A PLEKHO2 SH3TC1 SPOCD1 PPARD UST AKR1B1 STK17A C1orf122 HEYL CRCT1 CASP4 CLTCL1 FAM180A RAET1E TNFAIP3 SRC FAM89B STON2 BAD ANKRD11 LZTS1 ADAMTSL5 PCYT1B MEAK7 ZNF750 PARD3 PITPNM2 FZD6 IPO13 CASP1 KIF13A C1orf226 EHD4 SLC9A1 KRT3 RIN1 DKK3 TMTC1 MARVELD1 TOR4A POSTN CMIP SEL1L3 SLFN5 SCNN1D KLHL20 IZUMO4 CNOT12 NRIP1 PTPRU UNC5D EGFR PRDM1 PJA1 PGLYRP4 CHST2 CHST11 EPGN NT5E CTSL INSC ADAMTSL1 PPFIBP1 PDLIM1 EPDR1 SPRED2 ZEB1 ASAP2 ZPR1 DUOXA1 NAP1L2 NFKBIZ IGF1R MAP6 NCS1 TSC22D2 SLIT2 CORO6 PLK3 TMEM237 CCL20 GSK3B GPX1 TINAGL1 CSF3 NETO1 UBC IQSEC1 MAOA PLAT SOX15 SOX7 ARHGEF3 SEC31A SH3BGRL3 ITGB1 DUSP7 GLUL SLC7A4 LRP4 AREG TRIOBP ASCL2 INA CLIC1 EFNB1 FAM110C MAFF TSPAN7 CALHM5 TNF MDGA1 SESN2 PTK2B KCNK6 OLAH RAPGEFL1 DBNL SDC3 DCN GRHL3 PARD6G ACKR3 FLCN DDX59 OSBP2 FKBP14 PAG1 IL4R IGFBP7 MDFI KREMEN1 RGMB RP2 SDC1 RCBTB2 UCN2 ZNF503 BCL2L2 GSDMA ADIPOR1 P4HA3 CYP27B1 ABCA12 AIG1 KLF4 WNT7B ANKK1 SLC2A9 NAV3 DDIT3 PORCN CHRNA9 SFN MSLN NRCAM NLRP3 CSTA PPP2R1A AP5Z1 BICDL1 CCN4 XYLT1 CARD10 MMP10 EP300 ELFN2 MGAT1 KLF7 STK10 TSC22D1 N4BP1 SPRYD3 PLA2G4E USB1 RCN3 SSH1 SLC39A13 SERINC2 DOCK5 RASSF6 RUNDC3A PANX1 LYSMD4 B3GNT8 AFF1 RAET1G DSCAM FUCA1 PSTPIP1 LTB4R NNAT PPP4R4 STRN4 SIN3B ACOT7 RABEP2 TCHH HEPHL1 HRAS TRPV2 G6PD TRAPPC3 TMPRSS4 SP140 SNX33 ACTA1 PTPN13 ITPR3 NRN1 GUK1 NPLOC4 GCSAM CCBE1 LETM2 EHBP1L1 SUGCT DLX2 THSD1 TRPC6 DUSP6 MMP14 SACK1G SMURF1 IFNLR1 KCTD11 SEMA4B MED13L FOXP1 PCNX1 PPP1R18 PCDH7 PLEK2 NTF4 SLC2A3 PRDM11 OTUD1 ARID3B FBLIM1 SLC22A14 CFB NR1D1 HMOX2 S100A8 NAV1 OSGIN1 PSMD8 FOXD1 NRXN2 RAF1 HBEGF FKBP9 SH2D3A PLEKHA1 TFE3 F13A1 SLC2A1 MED10 HES1 IL6 ARRDC1 KMT2D SH3BP1 DUSP11 ZNF319 LAMB3 P2RY2 CHSY3 FAM89A FST COG3 DUOX2 MYOM3 DNAJB1 LRP11 GJA1 ZDHHC3 NRG1 ACOT11 FSTL3 PRKCD MEF2A AKR1B10 TRPV1 COL5A2 EMP3 PRRX1 PI4K2A STING1 ARHGEF5 LYLDT1 COL4A5 NCF2 SLC7A8 SYN1 AKR1C2 LAT2 S100A11 SQSTM1 TMEM63B TRPC4AP
Column: capr-25-0027_supplementary_table_1_suppst1.xlsx-A-_Breast_Cancer_Risk-A_table_that_includes_all_gene_sets_that_were_used_in_analyses_associated_with_breast_cancer_risk

Genes (193): BCL2L1 SUSD2 CDV3 NAV3 ANXA3 PPP2R2B EDN1 BDNF CRIM1 PSG4 NABP1 F3 PVR TRIML2 LFNG SERPINB3 ARL15 OLR1 IGF2BP2 KCTD12 C8orf58 AJUBA EFEMP1 KPRP IRS1 RAB11FIP1 RIN2 FGF2 GADD45B TMEM40 ADAMTS1 TENT5B OGFRL1 C10orf67 BMP4 DKK1 PLOD2 DAW1 PCDH7 NUAK2 NEDD4L ANXA8 CAV1 HES2 KRT34 DUSP5 CYP4F11 PROSER2 PRICKLE1 KIAA0040 TES PRAG1 CITED2 GADD45A OTUD1 NXN SLC7A2 RBBP8 CYTH3 RNF144B EPGN THBS1 CCND1 NLRP3 ADM PHLDA1 PAIP2 ENC1 KCNB1 ITGB2 TPM1 TGFBR2 FOXF2 YRDC LHFPL6 GCNT3 SLC22A23 LIF UGCG KRTAP2-1 SGK1 CHST7 SVEP1 NOCT CDR2 IRX2 PLAC8 TMEM158 ANXA8L1 PRR16 COL12A1 UAP1 BTBD3 HRK ZNF488 WWC1 CHIC2 S1PR1 SYBU DAPK1 TNFAIP3 CPA4 FJX1 DSEL PRR5 CCN2 KRT16 FHDC1 STARD13 PDGFC SERPINB7 ANKRD1 ETS1 B4GALT4 IGFL1 SCEL YTHDC1 CTNNAL1 GCNT1 MRTFA RND3 HEG1 ARHGAP23 RIMKLB PTGER4 ADRB2 COL8A1 CXCL8 VSIR PTGS2 PREP KLHL29 CCN1 TEAD4 PDGFB IRS2 IL7R IL1A FST NGF IVNS1ABP SERPINB13 SERTAD4 TTLL1 SCHIP1 DOCK8 ABL2 HK2 NDST1 PLK2 PI3 MRPL33 TUFT1 PTTG1IP MATN3 BASP1 LIMCH1 TGIF1 DUSP14 RRS1 EPHA2 FSTL1 KRT14 EPSTI1 PALS1 LATS2 PTPN13 DLL1 ROR1 IL6 FAM167A PHACTR3 CEMIP2 RAB32 RGCC TINAGL1 PSG7 CCBE1 FAT4 CAV2 SNX24 SERPINB2 GPRC5A PHLDB2 RBMS2 HPS5 IL12A GJA5 DNAJB6 C1orf116 TGFB2 GRAMD2B IL1R2
Column: capr-25-0027_supplementary_table_1_suppst1.xlsx-B-_YAP_targets-Unnamed_3

Genes (1067): ANKRD39 PIAS4 PHPT1 CLN3 PLA2G4F PRXL2B UQCR11 C2 TRIB3 ORMDL3 ACTA1 ROMO1 SAC3D1 TYW2 PDRG1 FGFR3 ITPKA SSR4 LGALS9 BCAP31 TMEM250 RRM2 ACOT11 AKT1S1 PSMC4 ARMC7 DYNLRB1 PACSIN1 S100A16 TLCD1 SLC12A7 NUSAP1 TICRR ERG28 ATP2A3 MRPS11 CTSD CPTP HMGCL ACP2 SNX20 ZNF668 ARF3 NUDT16L1 BIRC5 ZG16B PTK6 ASF1B KDELR2 NAPA PPP2R2C KREMEN2 BSCL2 CACNA1I NDOR1 RETREG2 TRABD TRPT1 ZNF296 NUDT22 PKM STIP1 PVRIG TNFRSF13B HLA-DQB2 PTPA CYB561A3 KCNF1 VAV2 CALR EPN1 TXLNA SYCE3 LTB POLR3K TCEA3 SMAP2 BCL9 URM1 ZBTB7C CSK SAE1 SKAP1 TMC8 NUDT14 TMEM150A MYO1F JMJD7 LARP1 ATP5ME STUB1 DNASE1L1 HFE HCST HELZ2 DHRS13 CTSA NCKAP1L OTUB1 ATP13A2 DLG3 TARS2 SVIP CLU UBE2L3 SQLE NSMCE1 NDUFS6 ATP6V0C LDB1 NUF2 KLHL22 SRARP CPSF3 GFUS SLC27A4 WARS1 NDUFB9 UFSP1 HSDL2 ZSWIM1 PREB RNF187 TSPAN32 ELOB C21orf58 ABHD12 FKBP4 TMEM141 SELPLG CD7 HLA-DRB5 MCM8 ZNF672 UCP2 CD5 CCL26 SLC2A4RG ABCB9 SLC25A48 SLC38A7 NDUFS3 TMEM229B AURKAIP1 IL32 OAS1 HCN3 TMEM219 TMSB10 RPUSD1 PSMD3 BICDL1 CHRDL2 HSPA4 COX7B REEP4 ARHGDIA POC1A TMEM266 DCXR LRRC45 UFC1 SCO2 MTFP1 CDCA4 COMMD7 PRR15L PYDC1 FOXK2 CYBC1 ORAI2 POLR2L CBFA2T3 FOXP3 RMND5B PMVK ARHGAP45 IDH2 NOL10 APH1A MRPS26 DUSP28 ANAPC11 MRPL14 LPAR2 APOL2 LRWD1 TEX264 NTPCR NME3 DPM3 CHMP2A C6orf47 PRR11 PAGR1 G6PD TMEM63B SIGIRR ATG101 ISG15 ARPC1B OSCAR UBE2I OGDH B3GALT4 OASL NRSN2 UBE2O GAS2L1 CNOT11 HILPDA UBE2L6 RNASEH2A NEDD8 RRP36 TMPRSS4 LRFN1 METTL26 GPATCH4 ISG20L2 BMPR1B SASH3 MRPL27 TADA3 HID1 TSPAN17 PTRH1 PMEPA1 ARPC4 FBXL16 PRDX1 SOX13 SLC2A6 TSTD1 RANGAP1 WDFY4 ZMAT5 CAPZB TJP3 MRPL41 RNF181 AP2S1 HSPBP1 RER1 ERBB2 MRPS34 PARN STX5 RPP25 FERMT3 DVL3 ATOX1 TRIM21 CXCR3 ACTL10 IQGAP3 SBK1 TTLL12 LRRC26 F12 FASTK RPN2 SYK THTPA FIBP FAM111B THOP1 PYCARD PODXL2 KCP PPP4C RASAL3 ADPRS PITX1 NHERF2 CFAP45 CST7 PPM1J ADCY1 PCYT1A MAZ CST2 LTA CD6 CD207 CD22 ATG9B GEMIN7 CCL5 TMEM160 CD2BP2 PSMD2 DENND2D MAP4K1 HDLBP RIPK3 GNAI2 LAMTOR2 C1orf122 MZT2B MRPL55 CD3D CLPB HDHD5 H2AC25 SPN P2RX5 TMED9 FAM53B SHKBP1 HLA-B HM13 ATP6AP1 ADIPOR2 PCDH1 LAGE3 PYCR1 MRPL24 ANKRD9 ATG13 PSMD4 SREBF1 RHOC AP1B1 DGKQ SLC33A2 GPS1 COG2 NAGK MSI2 NEK6 AP3M2 CCNB2 DCTPP1 PRKRIP1 SLC38A12 SIPA1 WFS1 ZBTB7B PLCB2 VPREB3 PCNX3 SSU72 VPS8 MYBL2 GTF3C1 IFI44L PRELID1 STYXL1 LDLRAP1 PGAP3 BCKDK IFI35 LRFN2 EZR ESPN MAP4K2 SPOCD1 PFN1 DNAJC5 PPFIBP2 SNRPB CYFIP2 HMGXB4 NHERF1 DPM2 CRYBG2 TAGLN2 PSMG3 SPR RASSF7 IL4I1 TK1 JMJD8 STARD3 CRIP2 CCDC167 SLC35A4 NTS DHRS2 GIPC1 CXCR4 UNC93B1 CD52 ZNF48 KRT8 SMPD3 TOMM40 ST7 SCAMP3 TMEM134 OXLD1 TALDO1 JPT1 AGPAT3 ARHGEF19 KCNK6 MDK CENPM ZDHHC9 CRABP2 VPS37D ETV7 CINP OAZ1 SPTBN2 YDJC ECI1 SEC16A CD37 RRAGC LPCAT1 GRM4 DDA1 HLA-DQB1 GZMM STAT1 PARP12 TATDN2 PLAAT4 PHLDA2 ANGPTL6 LETM1 SERINC2 TIPE1 ARPIN USF1 LIMK1 TSR3 PMM2 NUP210 TM7SF2 MX1 PHF20 NCDN CCL19 TPRN TAPBP AMIGO3 NDUFA3 FBXO41 SNAPC2 PA2G4 IKBKE GUCD1 ARPC5L C10orf95 ZAP70 PNKP H1-2 SLC25A22 ZNFX1 TTC16 H2BC12 CCDC88B TCIRG1 ATXN7L3B LRRC59 DNPH1 SPOP VAV1 MRPL53 CDC20 EFHD2 PPCDC SLC19A1 UROS MED24 S1PR4 TANGO2 PWWP2B PIGU IL2RG MBOAT7 NME1 SFXN1 ALG3 CACNB3 GALM LIMD2 GNLY SCT BCAS4 ZNF687 PPP2R1A PRSS8 LSM4 CHST10 CNTNAP2 SLC25A10 PSMB9 EMC10 NME4 NPLOC4 H2AJ TBC1D10C SOX11 BEX1 PRR19 S100A14 TTBK1 FUT7 TTC1 EVPL NLRC5 NDUFA7 PARP1 LHPP SLC4A2 LRRC61 B4GALT2 NDUFB11 LRRC20 SP110 SIL1 PIGQ PKMYT1 C19orf53 PLD4 CORO1A PDGFB JAML GMIP JMJD4 NDUFS8 IGFLR1 NELFE TROAP AP1S1 BCAT2 RGS9 DPEP1 YIPF3 ACSS1 COX6B1 TRIM27 TBC1D16 EMC9 KRTCAP2 DHCR7 MRPS7 GYS1 LAPTM5 METRN MMP11 POLR1G NDUFV3 SYCE2 POR PAFAH1B3 GLMP APOBR NUBP2 ZBTB42 ADAMTSL2 RAB3C SLC67A1 LRRC56 BGN PGAP6 MYT1 ZMYND19 SNRNP25 RIMS4 RPUSD2 YIF1B CANT1 ZDHHC12 GINS4 EPN3 RABL6 CXCL10 E2F1 TPM3 ZNF831 ABHD11 NRM CMTR1 CD27 UQCC2 CCDC97 ACTR1A FAM110A SEC61A1 CYB561D2 GP2 CCDC106 FADS2 SCNM1 B3GALT6 HSD17B10 FBXO6 DRAP1 ZNF598 GSS DNAJC30 EOMES TRIM11 MCRIP2 SLC35H1 DUS1L RNF208 UQCC3 CD2 RNF121 SLC29A2 C20orf204 TEDC1 MYBL1 FOXP4 ICAM3 H2AC8 PIEZO2 PPP6R1 TRPV2 SMIM29 INHBA CEACAM6 SERF2 PCGF2 LGALS3BP LILRA4 FAAP100 PRR15 EXOC4 CARMIL2 DNAI1 ARHGAP30 SAPCD2 RITA1 BCR PGLYRP2 RAB1B MMP15 POLR2D SLC39A4 STK10 ECE2 PSMB8 DOLK CHLSN SLC35E2B MRPL12 DPEP2 H3C4 TRIM25 NADK EHD1 ASPSCR1 SYNGR2 SPIB CIB3 PLXNA3 GCHFR PEX26 RABEP2 ADIPOR1 SYT7 RHOG IFI30 PTPN23 HSH2D MRPS12 RBP2 TOP2A DIAPH1 CYB561 CUEDC1 HLA-DMA CD3E PEX10 DDT GPN2 MINDY1 PPDPF SLC1A4 NUDT1 FAM222A ZNF688 IFITM1 DIO1 MRPL20 CXCL9 GPRC5A IDH3B IFITM3 SCAMP2 TMEM132A NRARP TOR2A HPCAL1 FAM120A ERP29 GPR137 TMEM54 PFDN6 SH3BGRL3 ATF5 RBM4 B4GALT7 SDC1 E2F2 PDAP1 CDK16 IFI27 NOXO1 EMB TMC6 TEDC2 LGALS9C FCMR CCNP KCNK15 CTSW UBALD2 COX6C SRPK3 USP5 DENND1C OGFOD3 VAMP8 SP140 PLEKHN1 DYNLL2 RNF167 LRG1 SEPHS2 TTC31 SPNS3 NDUFAF8 ALDOA TIPE2 TNPO3 CLSPN SLC35F6 APOL1 CCT3 VSTM2L MYO1G LKAAEAR1 DDB1 FLAD1 DTYMK PPFIA3 CDK2AP2 GPRIN1 PTCRA MFNG EFNA4 MRPL37 PDIA4 CDK5 PSMB3 CIB1 PSMB7 CACNA1H RAB40C SIGLEC1 HAGHL HES6 SUV39H1 CCR7 PRSS36 ADAM15 CRAT DCAF11 NFE2L1 PAQR4 CST1 EXOC3L4 GFER ENSA PAXX ISOC2 MAPKAPK2 SNRPC SRA1 NOX5 BLK ATXN7L3 SLC39A7 P2RY6 CEL STK32C CACFD1 CCDC137 EIPR1 MCM2 CIMIP2A CEP250 LCK TIMM17B CLCN7 CLN6 RTF2 CCND1 RAB11FIP4 CRIP1 GABRD SLC2A8 ORMDL2 H1-5 NKAIN1 KDELR1 HLA-C MIEN1 TMEM223 HJURP SELENOW DOK1 TBC1D7 XRRA1 PPIB ZDHHC24 CFL1 C1orf216 TSR2 DHCR24 IL21R ACAP1 SLC50A1 IKZF1 TRAF2 PSEN2 G6PC3 ANTKMT KMO HLA-A CCL22 SIX2 CDK1 C2orf68 PYGO2 ATP5MC1 C1QTNF6 GALE BST2 NAGA WDR54 RAB37 PRPF19 SLC16A3 PSMB10 DPP3 CYSRT1 CAPS AKR1A1 PGD DLGAP4 SLC15A3 FAM178B SLAMF8 PGP SAMD10 ITGAL OTUB2 P4HB YWHAB GRAP ARHGAP4 PTPN7 ABCD1 SKA1 CNPY3 POLD4 PLIN5 SHISAL2A ADM2 UQCR10 GDI1 ATP6V0B TIMM10 LMAN2 HUWE1 PTPN6 CERS4 CD8B PARVB GPAA1 OAS2 HS1BP3 MRPS15 TFR2 RHOF MLLT6 TSEN54 CNFN CCL17 ANKRD22 ZNF385A ASCL2 CISD3 CHCHD2 ANKRD16 ARFIP2 FARS2 KCTD17 CPNE7 FGFR4 IFITM2 ARRDC5 PCYT2 CIROZ PTPRCAP SHISA5 LMNB1 NPDC1 PBK LYL1 RAB8A CCDC78 TRUB2 ADRM1 TMEM79 PPIL2 ARHGAP22 CFB HMMR BRD2 EIF4EBP1 GM2A RAMP3 NAXE EFNA3 SEMA3F SLC27A2 LGALS2 SLC39A1 TREX1 TMED3 ARF1 ACOT4 DBNL ZBTB7A C2CD2L NCR3 SLC52A3 NDUFS2 CARD14 IRF7 LRRC15 TUBB4B RALY LLGL2 B4GALT3 BRI3 MROH6 EPHA10 MIF LASP1 WDR62 RAB25 CCNF PACS1 AP5Z1 UBN1 BATF2 RHBDD2 IL2RB BRD3 SPINT2 GOLGA2 MZT2A BLVRB DDOST STX1A FGD3 FCHSD2 ANO10 HPN ATP6V1F RNPEP ZDHHC5 HSD3B7 SLC25A39 GPSM3 GTSE1 HSPB1 BUD23 PYCR3 ZFYVE19 TPX2 WDR24 IBA57 NDUFB8 PRKAG1 SDSL DDAH2 AURKA LRRC73 SHISA8 TMEM127 FOXS1 MAPK8IP2 YIF1A DBNDD1 GRN HIF1AN PPP1R35 TMUB1 HMOX2 LRFN3 CHTF8 RHBDL1 SMG7 SUSD2 SDHAF2 SLC35C1 CGREF1 USP7 S100A7 CIITA CYTH4 ERGIC1 CRB3 DECR2 TRIM3 GUK1 TRIM14 POU2F2 IPO13 NANS TMEM147 FOXM1 SLC5A6 GPI PARK7 HYAL3 RECQL4 EBP GRK2 RAB31 PLCB3 SLC6A17 TACC3 SDF2L1 CDK5RAP1 SLA2 SPOCK2 RNPEPL1 BIRC7 ECM1 NKG7 COX8A KRT19 POLR3E TPI1 IFI6 LIN7B DYNC2I2 CLIC3 TYMP ICOS DHDDS COX5B ARHGEF11 PRRT3 IRF5 SLC6A9 NCCRP1 SIT1 RUSC1 TSPAN33 MKI67 RNF213 EHMT1 ATP6V0E2
Column: capr-25-0027_supplementary_table_1_suppst1.xlsx-D-_Breast_Cancer_Progression-Unnamed_2

Genes (538): ZIC1 CCND1 MT2A DSTN IL1B RRBP1 STC2 RPL28 CALR CORO1C NOTCH2 EMILIN1 XRCC6 TPM3 SERBP1 CXCL5 PRKAR2A PKM FGF2 NR4A2 TIMP3 SET NR4A3 MAGED1 POLR2A ETF1 RPS24 NIBAN2 GNAI2 CITED2 CHD3 FBLN2 ADAR MAP4K4 TGOLN2 HSP90AA1 ANPEP APLP2 GREM1 IL1R1 ARHGDIA SRSF3 NACA AEBP1 RAD21 KIF5B PDIA6 GAPDH CLIC1 SNRNP200 GAS1 CDON ITGB5 CD164 LTBP1 JUN RPS14 ASPH RPL31 CLSTN1 DDX5 SEMA3C IGFBP5 ABL2 LDHB CKAP4 USP22 TRIP12 PPIF COL5A2 TPM2 ANLN SLC39A14 EEF1A1 CAV1 YWHAE MYO1B CFL1 GJA1 TMSB4X CCBE1 HLA-E ACTG1 IL6 CCT5 TAGLN CXCL6 EEF2 DNAJA1 MORF4L2 RPL7A ATP5F1B NFE2L1 SURF4 UBR4 CTSK EPAS1 DAB2 OSMR RND3 RPL15 CA12 NUCB1 PABPC1 YWHAQ SDCBP RPL26 IL11 LRP1 ATP1A1 DDX3X MMP1 COL6A2 CLTC SLC25A6 QSOX1 IPO7 DST VEGFA ACSL4 GLG1 GPNMB EIF3A ATP2A2 TPT1 MMP14 VGLL3 FOSL1 RPLP0 ASS1 YBX1 RPL13 RPL27A HMGCS1 ST13 TUBA1C RPS16 SRSF6 RAN TMED10 FBN1 EIF4H NT5E SCARB2 RCN1 RPL11 RPL6 UBB TEAD1 RPL3 SFPQ CHD2 TOP2A GNS ENO1 ARL6IP1 PLAU COL12A1 ADAM12 ERRFI1 PRKDC SEC31A RPL22 MMP2 INSIG1 MKI67 ZYX PSMD2 ADAMTS1 COL6A3 AHNAK BHLHE40 LMNA RPL37 COL1A1 TMBIM6 TTC3 P4HB CALM2 HNRNPD COLEC12 AXL COL1A2 BRD2 FLNA SERPINE2 PRPF8 COL5A1 NAMPT MVP PFN1 NQO1 RPSA KTN1 RPL18A RPS12 PTMS RPL13A PARVA ACTB ADAM9 TIMP1 KLF6 RPS3 NDRG1 SERPINE1 MSN CD109 MARCKS SGK1 MAP1B APP MAT2A TUBB SPTBN1 CALD1 SERPINH1 PRSS23 SREBF2 NUCKS1 HNRNPC CSF3 CCN1 SH3PXD2A THBS1 DDOST RPL9 CDV3 CD44 CSRP1 PTBP1 FLNC CCN2 NONO SCD FTH1 LGALS1 UBA1 PTGS2 NAP1L1 LUM ARPC2 FTL RPS6 CDKN1A NPM1 CTSB AKR1B1 HLA-C MACF1 TGFBI WNT5A EMP1 ITM2B MME TNC STC1 ANXA6 VCAN RPL10A TXNRD1 FASN XRCC5 HSP90AB1 HSPD1 PRRX1 LDHA NR4A1 SPON2 MYO1C RPL35 SON HDGF RPL10 DUSP1 GANAB ITGA5 H3-3B MAP3K20 SPTAN1 MYO1D ACTR2 ENPP2 FUS TAGLN2 LY6E MYOF RPL14 ILF3 MAP4 RPS4X ITGA3 PTMA RPL41 HSPA5 LAMB1 LAMP1 PALLD ABL1 RTN4 RNF213 PEA15 PFKFB3 PRRC2A NRP1 COL3A1 PDIA3 RACK1 HNRNPA1 CCL2 EGR1 ATF4 SOD2 VAT1 C3 LASP1 RPL5 CAPRIN1 LOXL2 PRRC2C DPYSL3 HSPA8 COTL1 PDGFRB HNRNPA2B1 LMAN1 RPS19 ADM TUBB6 PHLDA1 TLN1 TRIO RPS15A FLNB PXDN ATP5F1A TNIP1 CTNNB1 RGMB DYNC1H1 IER3 CXCL8 CDK4 CAPZB SQSTM1 RPL23A EIF4G2 CD63 MYL12A MORF4L1 THBS2 PRRC2B EIF5A JUNB PRKCSH STAT1 KIRREL1 ARF4 TPM1 SPARC SLC25A3 VIM FBN2 MYH9 TMSB10 DDR2 PRNP NCAPD2 G3BP1 ANXA2 RHOA MRC2 TMEM119 EIF4B VCP HSP90B1 MYL6 ACLY B4GALT1 PAM CD99 S100A4 HMCN1 NRP2 PTGFR CALM3 SEC61A1 TMEM158 FGFR1 ITGAV RPL37A XPO1 RPN2 HNRNPL NUCLEOLIN RPS9 VCL LTBP2 COL6A1 C1S SEC23A MATR3 MYL9 RPS27 LOX CENPF SRRM2 TKT RPL12 FKBP1A ITGB1 CAPN2 RPS3A PLOD1 CTNNA1 TUBA1A AMOTL2 UBC LOXL1 SLC38A2 ARF1 EEF1G CAP1 LIF FOSL2 OAZ1 RPL4 HMGB1 ACTN4 COL7A1 SLC16A3 IPO5 RPN1 HLA-B PCOLCE GNB1 KLF10 PCDH18 COL16A1 PTX3 FBLN1 MMP3 EIF1 TUBB4B ECE1 WDR1 MGLL DCN B2M CLDN11 HTRA1 ANGPTL2 CD81 MRFAP1 PSAP TIMP2 HNRNPA3 TFRC LAMA4 LAMC1 CDC50A BAG6 ACTN1 AHNAK2 YWHAZ CRTAP RPS23 FKBP10 KPNB1 MCL1 RPS25 DDX17 PLPP3 CTSL HMGA1 AFF4 HSPA9 PTP4A2 ANXA5 GRN LAMB2 KDELR2 AP2M1 CCT7 CLIC4 HLA-A HNRNPK IGF2R CCDC80 TUBA1B RPL7 ADAM33 RPS8 LSS HNRNPU TFPI2 PDGFRA CD248 FADS1 PLEC MTSS2 CEMIP CD59 DEK CXCL1 CAVIN1 SHC1 BGN PDIA4 PCBP2 PTK7 PGRMC1 CANX RPS20 COPA ATP13A3 RPS11 SMC4 ANXA1 TPI1 LMNB2 ALDOA ACTR3 FN1 EIF4G1 BTF3 ANTXR1 IGFBP7 GNAS RPL18 S100A6 PPIA MTCH1 HDLBP FADS2 CDCP1 PLOD2 TPM4
Column: capr-25-0027_supplementary_table_1_suppst1.xlsx-F-_Immortal-A_table_that_includes_all_gene_sets_that_were_used_in_analyses_associated_with_an_immortal_phenotype

Paper: PMC13040214 (part 1 of 3)
